Gene lists read by software from the paper's tables and supplementary files (Rummagene). Names were converted to human gene symbols, whatever the organism studied; row order is not kept.

Genes (368): CDKN2C, WWOX, ERBB2, TP53, PRKG1, BRCA2, EP300, POLE, MED23, FLG, SETD3, SOX9, OMA1, KMT5C, BCL2, AXIN1, SMC3, MED12, SMYD3, SGK1, WHR1, ACO1, ZMYND11, PCBP1, H4C5, MACROD2, RIT1, IKZF2, BDH1, TNFRSF14, NOTCH3, ZNF132, PTEN, ING1, CTNNB1, CDKN1B, GATA3, CCNE1, AJUBA, IGF1R, PTPRD, ARID1A, RPL5, NTN4, CEBPA, CIMIP2A, NOTCH2, HPSE2, HNF1A, ERAL1, FUBP1, GNB1, LRP1B, ITGB7, FLT3, HRAS, MPHOSPH8, RUNX1, TRIM23, NEGR1, VDAC2, TENT4B, ATRX, WASF3, SMAD4, SLC26A3, STAG2, NEDD9, TENM2, PAX5, AMER1, NFE2L2, PDAP1, CIC, NF2, ALPK2, CDK4, PTTG1IP, TBX3, FGFR3, LETM1, PDE4D, SRSF2, COL5A1, PDSS2, APOL2, CCSER1, CRLF2, TGFBR2, PBRM1, FOXQ1, MAP2K4, EYS, FOXK2, E2F3, CDC27, RBFOX1, IKBKB, MRPS28, PTPRN2, SPOP, CD1D, H1-4, ING5, PHRF1, TNF, OR52N1, KEAP1, ADNP, CUX1, PPM1D, SOX17, SNX25, IPO7, MET, KDM2A, ROBO1, KDM5C, KLF4, MCL1, DIS3, CASP8, SLC44A3, ELF3, BPTF, IRF4, TSHR, HLA-B, SMC1A, TSC1, MDM4, SMAD2, NCOA3, CREBBP, MLH1, ITPKB, TET2, KMT2D, ACVR1B, CBX8, JAK1, CUL4B, INTS12, PHF12, KIT, GNPTAB, FOXA1, ANKS1B, GATA1, GPS2, PPP6C, SMARCA4, MSH6, GUSB, MTOR, SETD2, RPS2, WT1, DIAPH1, XIRP2, GNAQ, DPP6, NRAS, TBC1D12, ZNF620, FAT1, FBXW7, CCDC120, CDC73, FOXL2, PRDM13, POU2F2, SOCS1, NPM1, MAP3K1, CADM2, SIRT3, RBM10, QKI, ERBB3, MYCN, EGFR, KAT6B, RAD51B, SMARCB1, PHF6, ERBB4, STK11, AKT1, SMO, GTF3C4, ZFHX3, SOX2, BRD1, MDM2, HDAC2, PAF1, MPL, CDKN1A, NUP210L, EPHA2, TENT5C, BHMT2, BAP1, SLC1A3, FHIT, HLA-A, CHD8, MYD88, CSF1R, JAK2, KDM5A, PRELID1, H3-3A, IDH2, UHRF2, C3orf70, SELP, ALK, DDX3X, MRPL4, BCLAF1, COL5A3, PIK3R1, LMO1, HDAC10, LCTL, TIMM17A, ASXL1, MPO, B2M, ELOC, ACVR2B, CHD1, ZNF217, COX18, CCDC6, SMNDC1, CDK12, CTCF, PARP10, PPP2R1A, PRMT5, GNA11, MSH2, GNAS, SF3B1, TRIM28, NOTCH1, PDGFRA, PRDM1, ERCC2, KEL, RET, SPEN, AR, NKX2-1, CSMD1, LETM2, ZNF750, TDRD9, SKP2, BRD4, PTCH1, IKZF1, CBL, EHF, BCL2L1, H3C2, PPP2R2A, PHF3, ATM, PIK3CA, NSD3, ARID5B, CNTN4, G6PD, TRAF3, NF1, MEN1, BRD10, CYC1, DNMT3A, TBL1XR1, CDH1, DNMT1, KDM4C, VHL, TTLL9, ARID2, KAT6A, PAX8, STX2, PTPN11, KMT2A, OTUD7A, CARD11, MYCL, APC, NSD1, CNBD1, INTS4, TCF7L2, XPO1, BRD3, MYOCD, TDRD10, RNF43, ABL1, IDH1, DMD, AXIN2, SLC4A4, FRMD7, IL7R, SMARCA2, CHD4, MXRA5, CBFB, ARHGAP35, POU2AF1, PRKN, CYLD, KLHL8, RAC1, MGA, RHOA, JAK3, SETBP1, MYC, RAD21, TCP11L2, U2AF1, IMMP2L, BCOR, MAP2K1, CD79B, EIF2S2, KRAS, CCND1, DDX5, CDK6, TNFAIP3, RB1, CD70, NBPF1, TRIM33, NCOR1, BRAF, FGFR2, EZH2, TERT, BRCA1, MUC17, RHEB, OR4A16, DAXX, KMT2C, GATA2, AGBL4, RPS15, RXRA, AZGP1, ARID1B, RASA1, ZNF471, CDKN2A, KDM6A
Column: 41418_2025_1532_MOESM7_ESM.xlsx-8D-Figure_8D

Paper: PMC12669732
